Paper: PMC9309727
Source: Rummagene, which extracts columns of genes from supplementary tables. Genes are given as human symbols even where the study used another organism, and not in the table's order.

Column: fonc-12-914593.nxml--Target_of_miRNA
Caption: the therapy of OSCC (157). miRNAs as regulators of apoptotic pathways are listed in **Table 3**  microRNA can regulate cell death pathways in oral cancerDDR1LIN28B–FoxO3ap27Kip1KLK4BICC1MAPK/ERK signaling pathwayRASSF5Akt signaling pathwayPDCD4Bmi-1SEMA6ACXCL17HOXB7IGF-1RMcl-1PTENMPPED2MMP-2Sp1Wnt/β-catenin pathwayCXCR4mTOR pathwayp21SERPINE1CTBP2AKT2PPM1AFOXO1RCAN1TGF-βR1WNT1TGF-β1/Smad2 pathway.IKKβ/NF−κB pathwayAKT3 and BCL2L2SHP2DKK1RASSF4
Genes (25): PTPN11 SERPINE1 CXCR4 RASSF4 PDCD4 MMP2 LIN28B PPM1A SEMA6A DDR1 WNT1 KLK4 DKK1 RASSF5 CTBP2 BICC1 AKT2 CXCL17 MCL1 RCAN1 HOXB7 MPPED2 TCEAL1 PTEN FOXO1
